Source: Rummagene, which extracts columns of genes from supplementary tables. Genes are given as human symbols even where the study used another organism, and not in the table's order.

Genes (6): ACTA1, GAPDH, MYH1, MYH4, MYH8, MYOG
Column: ab4c02468_si_001.pdf-0-Gene_targeted

Paper: PMC12076278
